Paper: PMC10618656
Gene lists read by software from the paper's tables and supplementary files (Rummagene). Names were converted to human gene symbols, whatever the organism studied; row order is not kept.

Column: ccr-23-1207_supplementary_table_s4_suppts4.xlsx-nonsquamous_tmb_zscore_analyses-Unnamed_3; ccr-23-1207_supplementary_table_s3_suppts3.xlsx-Supplementary_Table_S3-Unnamed_3
Caption: Frequencies of alterations in individual genes among non-squamous patient groups stratified by TMB z-score  Click here for additional data file
Genes (625): ALOX12B MEN1 CTNNA1 MYBL1 TSC1 XRCC2 ABRAXAS1 HFE DOCK8 CCNE1 IRS2 SRC H3C7 CDKN2B CRTC1 PTK2B CBFB H3-4 CCND3 FAS PMAIP1 ASXL2 GSK3B VTCN1 CUL3 SMC3 SOX17 BCL2L1 RUNX1 FOXL2 NTRK1 MLH1 POT1 PDGFRA IRF4 CARM1 FLT3 TET2 RAD21 ARID5B IRS1 TCF3 H3C14 TAL1 SOX2 FANCI CTNNB1 MPL AKT1 MEF2B PPP4R2 RBBP8 CIITA TLX3 EP300 MTA1 UIMC1 MAP2K4 RPTOR GEN1 IFNGR1 SYK TOPBP1 FLT4 BTK EIF4A2 RARA FOXA1 INHBA PTP4A1 JAK2 CCND2 ELOC FANCC POLE RECQL MYC ATM DKC1 DIS3L2 ESR1 MYCN RAD51D PPP2R1A ERCC5 FANCL TET1 POLD1 UPF1 KEAP1 ERBB2 H3-3A MSH2 NOTCH1 INPPL1 WRN CEBPA NF2 FAH PPM1D POLQ TP53BP1 TAP2 FANCA FLCN CDC42 RYBP DNMT3B NTRK3 TGFBR1 CDKN2A ID3 CRLF2 MAPKAP1 COL7A1 ERCC3 TGFBR2 MUTYH HRAS LMO1 MYB CDK4 ID4 INPP4A KMT2A ERCC1 DDR2 TEK NSD2 NTHL1 CHEK2 NTRK2 H3C3 DNMT3A CDC73 TAL2 MET PIK3R3 INSR TCF7L2 CDKN2C EPHB1 FLT1 FANCM PTPN11 SOCS1 MAP3K1 ELF3 ABCB11 INPP4B SMYD3 SPEN MAFB MAP3K13 MYOD1 MAP2K2 TRAF3 PHOX2B KDM5C BRAF KCNQ1 TENT5C PRSS1 MECOM AMER1 DCLRE1C TRAF7 NT5C2 BLM B2M CSF1R ATR KMT2B BCL2 H3C11 AKT2 ERRFI1 TFE3 HELQ STAG2 XPA FANCD2 MCL1 ROS1 JAK1 APC PIM1 KDM5A GNAS KDM6A TSC2 XPC BBC3 SETBP1 SLC25A13 PRKDC TP63 SDHA CBLB GATA4 NRG1 DUSP4 SESN3 SMAD3 PRKN CD274 CENPA FGFR1 MTOR PPARG FGFR2 H3-3B SLC34A2 RNF8 RAD51B IGF1 STK40 YAP1 BARD1 RIT1 MUS81 H3C10 RRAS TRAF2 RNF43 AURKB CDK12 H3C13 SDHAF2 PLK2 NSD1 SBDS NOTCH3 BCL2L11 BIRC3 RB1 KMT2D U2AF1 TSHR ETV6 PIK3CB TRIM37 HLA-B NKX2-1 MITF SLX1A ASXL1 GATA2 PAK5 COP1 NEGR1 BCL6 SH2B3 SS18 ENG PRKD1 WHR1 RHEB PTEN ERG CSDE1 ERBB3 MED12 KAT6A IKZF1 SUFU PTPRT MLH3 BCORL1 CASP8 BUB1B JAZF1 PRKCI RAF1 GNAQ FGF19 PMS1 FUS BAP1 HABP2 YES1 SOX9 CUX1 UBE2T SETD2 LYN H3C2 PIK3CD SPRED1 FGFR3 GPS2 CBL BRCC3 CHEK1 DICER1 POLB NFKBIZ MDM2 STAT3 DROSHA RPA1 PAX5 MST1 LATS2 FGF3 RXRA HGF BABAM2 GPC3 WWTR1 RAD51C NKX3-1 SMO H2BC5 NOTCH2 PNRC1 SF3B1 PHF6 CCNQ RAC1 ZNF217 TAP1 RAD54L ERF INHA PIK3C2G SRY PRF1 EPHA5 SMARCA4 ERCC2 PIK3C2B IDH1 FANCB FUBP1 SUZ12 FGFR4 AGO2 KIT SPOP CDH1 MYCL TP53 ABL1 EPCAM EGLN1 EPHA3 RSPO2 IGF2 RELA BCL10 PALB2 RINT1 GATA6 TOP1 RRAGC RHOA FANCF PNKP H3C4 FH ARID2 NBN RUNX1T1 XRCC5 VHL ERCC6 MST1R PAXIP1 SRSF2 PREX2 ERBB4 DIS3 MSI2 PML USP8 MGA CYSLTR2 DMC1 CARD11 CD79B PIK3CG CTLA4 PTCH1 BRD3 OGG1 GLI2 AXIN2 BCL2L12 PIK3C3 STAT5A JUN PRKAR1A QKI EIF4E SMARCD1 H1-2 ARID1B PDPK1 NUP93 SDHC CXCR4 IKBKE NFKBIE ZFHX3 LATS1 H3C6 RBM10 NPM1 AURKA KLF4 MAPK1 HOXB13 FBXW7 BRIP1 IL7R EIF1AX GATA3 RHOT1 BRCA2 EGFL7 RHOH EZH1 ANKRD11 SMAD4 SMAD2 DNMT1 PTPRS PTPRD CD276 XIAP HNF1A EXT2 RET XPO1 KNSTRN CSF3R FANCE E2F3 ARHGAP35 H3-5 WAS NCOR1 STK11 TNFAIP3 IDH2 POLH XRCC3 FYN ZNRF3 RPS6KB2 SERPINA1 PRDM1 EPHA7 NEIL3 RECQL4 NUF2 SH2D1A NECTIN4 RAC2 GATA1 CYLD GLI1 SESN1 HLA-A ARID1A EZH2 MSH3 TNFRSF14 WT1 RRAS2 PDCD1 SHOC2 RAB35 CIC RAD52 RAD50 GREM1 NOTCH4 RASA1 FAT1 RSPO3 BMPR1A EED DNAJB1 XRCC6 KMT2C PRDM14 DAXX PIK3R1 PPP6C TMEM127 PMS2 RAD54B PARP1 BCL11B CBFA2T3 XRCC4 NCOA3 GRIN2A PLCG2 SOS1 RPS6KA4 ETV4 RAD51 NF1 KRAS MAP2K1 MCM8 BRD4 CDK8 SDHB TERT CDKN1A STAT6 NR0B1 CD79A MBD4 PIK3CA STAT5B RIF1 FAN1 MAX MRE11 MAPK3 SDHD CRKL ELANE DDB2 CDKN1C NFKBIA MAP3K14 LMO2 ARAF IL10 AXL ZRSR2 H3C12 AXIN1 MSI1 LIG4 RICTOR IGF1R FGF4 CTCF UROD CCND1 BCOR TDG GALNT12 SHQ1 MSH6 CDK6 TBX3 SMARCB1 REL SLX1B AR DDB1 KLF2 NSD3 NFE2L2 VEGFA PTPN14 JAK3 CREBBP KLLN PIK3R2 DCUN1D1 EME1 PDGFRB NEIL1 H3C1 GBA1 ITK PBRM1 EXT1 USP28 H3C8 ATRX ERCC4 KIF1B MAF FOXO1 DOT1L RHBDF2 BABAM1 SLX4 EPAS1 MALT1 SMARCE1 ACVR1 HMBS TMPRSS2 CALR EGFR MTAP XRCC1 KDR SESN2 PDCD1LG2 ICOSLG GNA11 NEIL2 EXO1 FANCG CDKN1B MDM4 AKT3 KAT6B CDH4 EWSR1 KMT5A ETV5 PAK1 ARHGEF12 ALK FOXP1 MYD88 BRCA1 PGR MDC1 ETV1 NRAS RTEL1

Column: ccr-23-1207_supplementary_table_s2_suppts2.docx-0-Hugo_Symbol
Caption: List of 301 genes included in all versions of MSK-IMPACT and DFCI OncoPanel NGS platforms used for all analyses  Click here for additional data file
Genes (42): ATR APC AXL B2M BRD4 BRCA2 ARID1A AXIN2 BCL2 CALR ATRX ASXL1 ARHGAP35 ABL1 BCOR BABAM1 ACVR1 CBFB AKT3 ATM CASP8 ARID2 BAP1 ARAF BCL2L1 BLM BRCA1 CBL BRIP1 BARD1 AKT2 AURKA BMPR1A AKT1 BRAF AURKB ARID1B AR ALK BCL6 ALOX12B CARD11

Column: ccr-23-1207_supplementary_table_s2_suppts2.docx-0-Hugo_Symbol_1
Caption: List of 301 genes included in all versions of MSK-IMPACT and DFCI OncoPanel NGS platforms used for all analyses  Click here for additional data file
Genes (42): CD79B EPCAM CCND2 CHEK2 CXCR4 DIS3 CDK12 CREBBP DAXX DNMT3A CCND1 CDK8 CEBPA CIC DDR2 CTLA4 CDK6 CDKN2B CRLF2 CDKN1A CSF1R CHEK1 EGFR CDKN2C CTNNB1 CSF3R CTCF DICER1 CDC73 CDKN1B EPHA3 CCNE1 EPHA5 EED CRKL CYLD CCND3 CDH1 CD274 EP300 CDKN2A CDK4

Column: ccr-23-1207_supplementary_table_s2_suppts2.docx-0-
Caption: List of 301 genes included in all versions of MSK-IMPACT and DFCI OncoPanel NGS platforms used for all analyses  Click here for additional data file
Genes (42): FGFR2 GATA2 ERBB3 ERG TENT5C FANCA ERCC3 GREM1 FH GATA3 FLT4 H3-3A GNA11 ETV6 FOXA1 ERBB4 ERCC4 ABRAXAS1 FLT1 FOXL2 FBXW7 EZH2 FLT3 HNF1A ERCC2 FAT1 FLCN FGFR4 FANCC EPHA7 GNAS ETV1 FGFR3 GLI1 H3-3B ESR1 GNAQ FGFR1 ERCC5 H3C2 ERBB2 H3C3

Column: ccr-23-1207_supplementary_table_s2_suppts2.docx-0-1
Caption: List of 301 genes included in all versions of MSK-IMPACT and DFCI OncoPanel NGS platforms used for all analyses  Click here for additional data file
Genes (42): HRAS IGF2 MCL1 MET KMT2D KIT JAK1 MDM4 KEAP1 MAPK1 ID3 KDM5A IKZF1 KDM5C MLH1 MAP3K1 HOXB13 MPL MRE11 MEF2B MED12 MAP2K1 JAK2 KMT2A MDM2 KRAS IDH2 KDR MAX IGF1R JAK3 IDH1 IL7R KDM6A MEN1 MAP2K2 LMO1 MSH2 MITF MGA KLF4 MAP2K4

Column: ccr-23-1207_supplementary_table_s2_suppts2.docx-0-2
Caption: List of 301 genes included in all versions of MSK-IMPACT and DFCI OncoPanel NGS platforms used for all analyses  Click here for additional data file
Genes (42): PBRM1 NTRK1 NFE2L2 NKX2-1 MUTYH PAX5 NRAS NOTCH2 PDGFRB MTOR PALB2 MTAP MYD88 NOTCH3 PNRC1 NTRK3 PIM1 NFKBIA NEGR1 NF1 PHOX2B PHF6 PDCD1LG2 NF2 PMS1 NTRK2 MYC PDGFRA PMS2 PIK3CA MYCN NPM1 MSH6 NKX3-1 NSD1 PIK3R1 NOTCH1 PRKN MYCL POLD1 NTHL1 NBN

Column: ccr-23-1207_supplementary_table_s2_suppts2.docx-0-3
Caption: List of 301 genes included in all versions of MSK-IMPACT and DFCI OncoPanel NGS platforms used for all analyses  Click here for additional data file
Genes (42): COP1 PTPN11 RICTOR PTPRD SDHB ROS1 SF3B1 RPTOR RAC1 PPM1D RHOA RAD52 PTEN SDHA PPP2R1A RAD50 RNF43 RB1 RIT1 PRDM1 RAD51 RASA1 RAD51C SDHAF2 RAD21 PRKAR1A RARA SDHD RET RECQL4 PPARG POT1 RBM10 PRKCI RHEB POLE RAF1 RUNX1 SDHC REL PTCH1 SETD2

Column: ccr-23-1207_supplementary_table_s2_suppts2.docx-0-4
Caption: List of 301 genes included in all versions of MSK-IMPACT and DFCI OncoPanel NGS platforms used for all analyses  Click here for additional data file
Genes (42): TMEM127 VEGFA STAT3 TMPRSS2 TRAF7 SMARCA4 STAG2 ELOC SMARCE1 SMARCB1 TP53BP1 STK11 SRC U2AF1 TSC2 SLX4 SOX9 SOS1 SUZ12 TET2 TET1 USP8 TERT TP53 SUFU TCF7L2 TSHR SRSF2 SOCS1 TSC1 SOX2 SMO NSD2 SMAD4 SPOP TCF3 SYK SH2B3 TNFAIP3 SMAD2 VHL SH2D1A

Column: ccr-23-1207_supplementary_table_s2_suppts2.docx-0-5
Caption: List of 301 genes included in all versions of MSK-IMPACT and DFCI OncoPanel NGS platforms used for all analyses  Click here for additional data file
Genes (7): ZNRF3 NSD3 XPO1 ZRSR2 XRCC2 YAP1 WT1
